Paper: PMC11773159
Source: Rummagene, which extracts columns of genes from supplementary tables. Genes are given as human symbols even where the study used another organism, and not in the table's order.

Column: JHA2-6-e1080.nxml-TABLE_1-Gene
Genes (31): SLC4A10 F11 ABI3BP PAQR6 CHST15 FNDC1 PCDHB13 COL4A5 PLXDC2 GOT1L1 PLA2G6 VAV1 RHOA CLSTN3 STXBP6 DHX40 MGAT4C TET2 ZNF366 PEX5 STAT3 TTN MAGI2 FBXO34 RRP9 TULP4 SFI1 ZNF440 JAKMIP1 MAPK8IP1 UNC80

Column: JHA2-6-e1080.nxml-TABLE_2-Gene
Genes (9): CHI3L1 REV1 PSAPL1 TEX15 NLRP5 CLASP1 RAG2 SNED1 TRIML1
